Source: Rummagene, which extracts columns of genes from supplementary tables. Genes are given as human symbols even where the study used another organism, and not in the table's order.

Genes (18): FTO, CRHR1, ANKK1, SP1, ADH1B, GCKR, TBL2, PDE4B, DRD2, PSMC3, BDNF, BRAP, KRTCAP3, ISL1, SLC39A8, CADM2, FNDC4, IGF2BP1
Column: v1.xml-Table_2-Hormones_and_Neurotransmitters

Paper: PMC8445770
